Paper: PMC9329568
Gene lists read by software from the paper's tables and supplementary files (Rummagene). Names were converted to human gene symbols, whatever the organism studied; row order is not kept.

Column: DataSheet_1.xlsx-Table_S1-Unnamed_2
Caption: 1B, D, F , and no apoptosis appeared for less than 12 h ( **Figure S1**)  Click here for additional data file
Genes (491): AAAS, ABCF1, ABCF2, ACLY, ACTB, ACTN1, ADAM28, AFF4, AHCY, AHNAK, AKR1B15, AKR7A2, ALB, ALDH18A1, ALDOA, ALDOC, ANXA1, ANXA2, AP2B1, ARF3, ARF4, ARG1, ARHGDIA, ARID5B, ARPC1B, ARPC4, ASCC3, ATIC, ATN1, ATP1A3, ATP2A2, ATP5F1A, ATXN2, ATXN2L, AZGP1, B2M, BCAP31, BLVRA, BLVRB, BMP2K, BRD4, BTF3, BUB3, C1orf35, CACYBP, CALML5, CANX, CAP1, CAPZA1, CAPZB, CASP14, CAT, CBL, CBLL1, CCDC50, CCDC85C, CCN1, CCNT1, CCT2, CCT3, CCT4, CCT7, CDC42, CDK1, CDK5R1, CDSN, CFAP20, CFL1, CHD1, CHD2, CHD8, CHERP, CLIC1, CLPX, CLTC, COL18A1, COPA, CORO1C, CPNE3, CPSF7, CSE1L, CSTA, CSTB, CTH, CTIF, CTSC, CTSD, CUL4B, CYC1, DAD1, DARS1, DCD, DDX21, DDX39B, DDX42, DDX5, DHCR24, DHX15, DHX9, DIRAS2, DNAJA1, DNAJB12, DSC1, DSC3, DSG1, DSP, DYRK1A, EDIL3, EEF1A1, EEF1D, EEF1G, EEF2, EIF2A, EIF2S1, EIF2S3, EIF3B, EIF3G, EIF3I, EIF4A1, EIF4A3, EIF5A, ELAVL1, ELOA, ELOB, ENO1, ERLIN2, FABP5, FAM120C, FASN, FAU, FBL, FHL1, FKBP2, FLG2, FLNA, FOXH1, FOXJ3, FSCN1, FUS, GALNS, GANAB, GAPDH, GARS1, GATA6, GDF15, GDI2, GLUD1, GNB1, GNPTAB, GRN, GTF2A1, GTPBP4, H1-6, H2AC12, H2BC12, H3-5, H4C1, HACD3, HADHA, HBB, HCFC1, HDAC1, HINT1, HLA-A, HM13, HNRNPA0, HNRNPA1, HNRNPA2B1, HNRNPA3, HNRNPC, HNRNPD, HNRNPF, HNRNPH1, HNRNPK, HNRNPL, HNRNPM, HNRNPU, HNRNPUL1, HRNR, HSD17B10, HSD17B4, HSP90AA1, HSP90AB1, HSP90B1, HSPA1B, HSPA5, HSPA8, HSPB1, HSPD1, IGF2BP2, ILF2, ILF3, INO80B, IPO7, IVD, JMJD1C, JUP, KPRP, KRT1, KRT10, KRT14, KRT16, KRT17, KRT18, KRT2, KRT5, KRT6A, KRT6B, KRT77, KRT78, KRT8, KRT80, KRT9, KRTCAP2, LAMB2, LANCL2, LDHA, LDHB, LMAN1, LMNA, LMNB2, LOC102724594, LRCH1, MACROH2A1, MAP4, MCM3, MCM5, MECP2, MEIS1, MEIS2, MEPCE, MIF, MSMO1, MSN, MT-CO2, MTAP, MTHFD1, MYH9, MYL6, NACA, NARS1, NCOR2, NDUFB3, NID1, NIPSNAP3A, NME1, NONO, NPM1, NSRP1, NUCLEOLIN, NUFIP2, OXNAD1, PA2G4, PABPC1, PABPC4, PABPN1, PAFAH1B1, PAICS, PARK7, PARP1, PBXIP1, PCBP1, PCBP2, PCNA, PCNP, PDHA1, PDHB, PDIA3, PEBP1, PFN1, PFN2, PGAM1, PGAM5, PGK1, PHGDH, PITHD1, PKM, PKP1, PLD3, PLOD1, PM20D2, PPIA, PPIB, PPIL4, PPP1R10, PRDX1, PRDX2, PRDX3, PRDX6, PRKCSH, PRMT1, PRP4K, PRPF19, PRPF38A, PRPF40A, PRPS2, PRPSAP1, PSAP, PSMA6, PSMB1, PSMB6, PSMD2, PSMD3, PSMG1, PTBP1, PYGL, QARS1, RAB10, RAB14, RAB35, RAB5C, RAB7A, RACK1, RALY, RAN, RBBP4, RBM15B, RBM22, RBM27, RBM33, RBM7, RBMXL1, RCC1, RCC2, RDH11, RECQL, RGPD3, RPF2, RPL10, RPL10A, RPL11, RPL12, RPL13, RPL13A, RPL15, RPL18, RPL18A, RPL19, RPL21, RPL22, RPL23, RPL23A, RPL24, RPL26, RPL27, RPL27A, RPL28, RPL29, RPL3, RPL30, RPL31, RPL34, RPL35, RPL35A, RPL36, RPL36A, RPL37A, RPL4, RPL5, RPL6, RPL7, RPL7A, RPL8, RPL9, RPLP0, RPN1, RPN2, RPS10, RPS11, RPS12, RPS13, RPS14, RPS15, RPS15A, RPS16, RPS19, RPS2, RPS20, RPS21, RPS23, RPS24, RPS25, RPS26, RPS3, RPS4X, RPS6, RPS7, RPS8, RPS9, RPSA, RSBN1, SAFB, SAFB2, SBDS, SBSN, SCD, SDF2L1, SEC16A, SEC23A, SEPTIN11, SEPTIN9, SERPINH1, SF1, SF3A1, SF3A2, SF3B4, SFPQ, SGSH, SIN3A, SLC16A3, SLC25A11, SLC25A3, SLC25A5, SLC30A1, SLC30A7, SLC39A10, SLC39A14, SLC39A6, SLC39A7, SLC3A2, SLC7A5, SMAD4, SMU1, SND1, SNRNP70, SNRPB, SOWAHC, SRP9, SRSF3, SRSF5, SRSF7, SSR4, STMN1, STOM, STT3A, SUB1, SUMO2, SUPT16H, SYNCRIP, TAGLN2, TARS1, TCP1, TGM3, THBS1, THNSL1, TKT, TMED2, TMED9, TMEM97, TNS2, TOMM22, TOMM40, TOP1, TP53, TPI1, TPM4, TRA2A, TRA2B, TSLIG3A, TUBA1C, TUBB, TUBB4B, TUFM, TWF1, TXN, UBAP2, UBC, UBE2V2, VCP, VDAC1, VDAC2, VDAC3, VIM, VPS26A, VSIR, VTN, WAC, WDR1, WDR33, WDR82, XRCC5, XRCC6, YBX1, YBX3, YTHDC1, YWHAB, YWHAG, YWHAQ, YWHAZ, YY1, ZMPSTE24

Column: DataSheet_1.xlsx-Table_S2-Unnamed_2
Caption: 1B, D, F , and no apoptosis appeared for less than 12 h ( **Figure S1**)  Click here for additional data file
Genes (211): ACTB, ACTN4, AKR7A2, ALB, ALDOA, ALDOC, ARF5, ARHGDIA, ARSB, ATP5F1A, ATXN2, ATXN2L, AURKA, BOLL, BRD4, BRPF1, CALM3, CALML5, CANX, CAP1, CAPZA1, CBL, CBLL1, CCNT1, CCT2, CCT4, CFL1, CHERP, CKMT1A, CLIC1, CLTC, CPSF7, CSE1L, CSTA, CSTB, CTH, CYC1, DAD1, DARS1, DCD, DDX21, DDX42, DHX15, DHX9, DNAJB12, DSG1, DSP, EDIL3, EEF1A1, EEF1G, EEF2, ENO1, ERH, FBL, FLNA, FOXJ3, FSCN1, GALNS, GAPDH, GDF15, GNB2, GPS1, GRN, H1-2, H2AC4, H2BC12, H3C1, H4C1, HNRNPA0, HNRNPA1, HNRNPA3, HNRNPC, HNRNPD, HNRNPH1, HNRNPK, HNRNPL, HNRNPM, HNRNPU, HRG, HRNR, HSP90AA1, HSP90AB1, HSP90B1, HSPA8, HSPB1, HSPD1, ILF3, KIDINS220, KRT1, KRT10, KRT14, KRT16, KRT18, KRT2, KRT5, KRT6B, KRT8, KRT9, LDHA, LDHB, LMNA, LYZ, MAP4, MCM5, MECP2, MIF, MT-CO2, MTAP, MYH9, NACA, NCOR2, NDUFB3, NONO, NPM1, NSRP1, NUCLEOLIN, PABPN1, PAICS, PBXIP1, PFN1, PGK1, PHPT1, PITHD1, PKM, PM20D2, PPIA, PPP1R10, PRDX1, PRDX3, PRDX6, PRP4K, PRPF40A, PRPS1L1, PSMA3, PSME1, PSMG1, PTBP1, RAB14, RAB21, RAB35, RACK1, RALY, RAN, RBM27, RPL11, RPL12, RPL13A, RPL18, RPL18A, RPL23, RPL23A, RPL24, RPL26, RPL27, RPL27A, RPL28, RPL3, RPL4, RPL5, RPL7A, RPL8, RPL9, RPS12, RPS14, RPS15A, RPS16, RPS19, RPS20, RPS23, RPS4X, RPS6, RPS7, RPS9, SAFB2, SERPINB12, SF1, SF3A1, SF3A2, SF3B2, SF3B4, SFPQ, SGSH, SIN3A, SLC25A5, SLC30A1, SMAD3, SNRNP70, SRP14, SRSF3, STOM, TKT, TOP1, TPM4, TRA2A, TUBA1C, TUBB, TUBB4A, TUFM, TXN, U2AF1L4, UBAP2, UBC, VCP, VDAC2, VDAC3, VIM, WDR33, YBX1, YTHDC1, YWHAQ, YY1
